Paper: PMC6509210
Source: Rummagene, which extracts columns of genes from supplementary tables. Genes are given as human symbols even where the study used another organism, and not in the table's order.

Column: 42003_2019_420_MOESM2_ESM.xlsx-ACVR1_vs_WT-Symbol; 42003_2019_420_MOESM2_ESM.xlsx-ACVR1_vs_WT-Ensembl
Caption: of the cBioPortal genomic data visualisation portal (http://www.pedcbioportal.org). Data showing gene expression differences in ACVR**1**  Supplementary Data 1
Genes (242): ABTB3, ACTN2, ACVR1C, ADCY2, ADM, ADSS1, AEBP1, ANG, ANGPTL4, APLNR, AQP4, ARL9, ARRDC4, ARX, ASPA, ATOH8, AZGP1, BAG3, BCAS1, BCL2A1, C2CD4A, CA3, CA9, CADPS, CALB2, CAMK2A, CAPS, CD44, CDCA7L, CDH1, CDH13, CDH4, CDKN1A, CH25H, CHI3L1, CHI3L2, CHRDL1, CLXN, COL1A2, CP, CPNE6, CRLF1, CRYAB, CSPG5, CSRP1, CSTA, CX3CR1, CXCL2, CXCL3, CXCR4, CYTIP, DAAM2, DAO, DDIT4L, DES, DIO3, DLX2, DNAJB1, DNAJB2, DUSP4, EFEMP1, EGR2, ELL2, ELOVL2, EMILIN1, EMX2, ENC1, ERBB4, ETV5, FAS, FGFR3, FGFRL1, FLRT3, FOSL2, FOXD1, FOXD3, FOXG1, FTH1, FZD7, FZD8, G0S2, GABRB1, GABRB2, GBP1, GBP2, GEM, GFPT2, GLIS1, GLIS3, GPC3, GPRC5A, GREM1, GRHL3, GYG2, H2BC5, HIF3A, HK2, HOXB2, HOXD3, HOXD8, HS3ST3A1, HS3ST3B1, HSPA1A, HSPB1, HSPB8, IGFBP5, IGFBPL1, IL18R1, IL1R1, IL1R2, IL1RN, IL6R, IRX5, ITGBL1, ITPKB, KCNJ16, KCNK3, KCNMB1, KCNMB2, KCTD4, KLHL14, KLHL4, KLRC3, KLRC4, KYNU, LDLR, LHX2, LIMK2, LIN28B, LMOD1, LRAT, LRRC69, MAB21L1, MAFF, MAMDC2, MAP7, MBP, MGAT4C, MGST1, MOBP, MOXD1, MX1, MYLK, MYO7B, NETO2, NFASC, NFIL3, NNMT, NPTX1, NR2E1, NR4A3, NRN1, NTRK2, NUPR1, OLFML3, ONECUT2, OSMR, OSR1, PAQR6, PAX3, PCP4, PCSK1, PDGFRA, PDK1, PFKFB2, PGAM2, PIPOX, PKP2, PLA2G5, PLAG1, PLAT, PLAUR, PLIN2, PLN, PLP1, PMP2, PPARG, PPP1R1A, PPP1R3C, PRPH, PRRX1, PSD2, PTGDS, PTGS2, RAB34, RARB, RARRES2, RASGEF1A, RASL11B, RASL12, RELN, RGL3, RGS1, RGS11, RGS2, RGS9, RNASE1, RNASE4, RSPH1, RSPO3, S100A10, S100A12, S100A8, S100A9, SALL1, SCARA3, SCUBE2, SERTAD4, SFPQ, SFRP4, SNX31, SOCS2, SPINK1, SPON2, SPSB1, SRGN, ST6GAL2, ST6GALNAC5, STC2, SYNPO2, SYNPR, TBX1, TBX15, TEX14, TFAP2A, TGFBI, TLE1, TMEFF2, TREM1, TRNP1, TSPYL5, TWIST1, UNC5D, VAV3, VEGFA, WFDC1, WIF1, WWTR1, ZFHX4, ZFPM2, ZFYVE28, ZIC1
